Paper: PMC10520533
Gene lists read by software from the paper's tables and supplementary files (Rummagene). Names were converted to human gene symbols, whatever the organism studied; row order is not kept.

Column: main.nxml--Groups
Caption: week of age. The HI- Abs were assessed against H5N8 (clade 2.3.4) as antigens (**Table 5**)  Evaluation of specific AI-HI-Ab responses postvaccination with different commercial avian influenza vaccines against influenza virus (H5N8) (A/chicken-Cobb/Egypt/55/2019)G1bG2G3G4G5BG6G7
Genes (6): BAG6, C6orf47, CLIC1, GPANK1, MSH5, PRB3
